Paper: PMC4650736
Source: Rummagene, which extracts columns of genes from supplementary tables. Genes are given as human symbols even where the study used another organism, and not in the table's order.

Column: cddis2015191x10.docx-3-Gene
Caption: Click here for additional data file
Genes (9): B2M BMF GAPDH ICAM1 LIF LZTFL1 POU2F3 SOSTDC1 TMBIM1
